Paper: PMC8358165
Source: Rummagene, which extracts columns of genes from supplementary tables. Genes are given as human symbols even where the study used another organism, and not in the table's order.

Column: main.nxml--Proteins
Caption: by cation channel opening at neutral pH in the plasma membrane (Fig. 10 and **Table 1**)  Succinct summary of key findings/featuresInsertion into membraneAPOL1 with signal peptideAPOL2APOL3APOL4APOL5APOL6
Genes (5): APOL2 APOL3 APOL4 APOL5 APOL6
